Gene lists read by software from the paper's tables and supplementary files (Rummagene). Names were converted to human gene symbols, whatever the organism studied; row order is not kept.

Genes (7): CACNA1I, ABCC1, SLC16A1, MAOB, GABRA3, CACNA1B, SLCO1C1
Column: aat5979.nxml--Unnamed_0
Caption: 2 and 11 drug enzymes, and 2 and 7 drug transporters, respectively (Table 1). **Table 2**  Circadian regulation of drug targets and transporters.Genes that are drug target (T) or transporters (Tr) and that oscillate (JTK_CYCLE, adjusted P value < 0.05; OSC) or that are differentially expressed (DE) (one-way ANOVA, adjusted P value < 0.05; DE) in control (CTR) or TLE animals. Information on drugs can be found in the Supplementary MaterialsABCC1CACNA1BCACNA1IGABRA3MAOBSLC16A1SLCO1C1

Paper: PMC10764101
